Paper: PMC12586503 (part 4 of 4)
Source: Rummagene, which extracts columns of genes from supplementary tables. Genes are given as human symbols even where the study used another organism, and not in the table's order.

Column: 41598_2025_22350_MOESM2_ESM.xlsx-suppl8_CMS4vs123-Unnamed_18
Genes (1565): AACS, AAK1, ABCA2, ABCA3, ABCA7, ABCC3, ABCC4, ABLIM1, ABLIM2, ACAP3, ACSF2, ACSS1, ACTA1, ACTL7B, ACTRT2, ACY3, ADA2, ADAM12, ADAM22, ADAM8, ADAMTS1, ADAMTS16, ADAMTS20, ADAMTS5, ADAMTSL2, ADAP1, ADARB2, ADCY1, ADCY7, ADCY8, ADCYAP1, ADGRB1, ADGRB2, ADGRB3, ADGRD1, ADGRD2, ADGRG3, ADGRL3, ADIG, ADM5, ADRA1A, ADRA2A, ADRA2B, ADRA2C, ADRB1, ADRB3, ADSS1, AFAP1, AGAP1, AGFG1, AGO2, AGPAT3, AGRN, AHNAK, AHSP, AIMP2, AIRE, AJM1, AJUBA, AKAIN1, AKAP12, AKT2, ALDH16A1, ALDH3B1, ALPG, ALX1, ALX3, ALX4, AMN, AMZ1, ANAPC2, ANGPTL2, ANHX, ANK1, ANKDD1B, ANKLE1, ANKRD11, ANKRD30B, ANKRD33B, ANO7, ANO9, AP3B2, AP4S1, AP5B1, APC2, APP, APTX, ARF1, ARFRP1, ARHGAP22, ARHGAP39, ARHGAP45, ARHGAP6, ARHGAP8, ARHGAP9, ARHGEF17, ARHGEF25, ARHGEF37, ARL14, ARL9, ARNT2, ARPC1B, ARRDC2, ART1, ASB16, ASB18, ASCL1, ASPG, ASPHD2, ATCAY, ATF7IP, ATP10A, ATP1A1, ATP1B1, ATP2B2, ATP8B4, ATXN1, ATXN7, AVIL, AVP, B3GALNT1, B3GALT6, B3GNT2, BACE2, BAD, BAIAP2L1, BARHL2, BCAM, BCAN, BCL11B, BCOR, BDNF, BEND4, BEST4, BHLHE23, BICC1, BIN3, BMP8A, BNC1, BNIP3, BNIP5, BRD4, BRF1, BRINP1, BRWD1, BTAF1, BTG2, C12orf60, C14orf39, C19orf38, C19orf81, C1QL1, C1QL2, C1QTNF12, C1QTNF3, C1QTNF5, C1orf141, C4orf36, C4orf50, C8orf82, CA10, CA9, CAB39, CACNA1A, CACNA1B, CACNA1G, CACNA1I, CACNB2, CACNG4, CACNG7, CACNG8, CALCB, CALN1, CAPG, CAPN5, CAPZB, CARD10, CARTPT, CASP10, CATSPERG, CBARP, CBFA2T3, CBLN1, CBLN2, CBR4, CBS, CBX2, CBX4, CCBE1, CCDC17, CCDC177, CCDC180, CCDC183, CCDC188, CCDC192, CCDC57, CCDC61, CCDC78, CCDC8, CCDC88B, CCK, CCNA1, CCND1, CD209, CD63, CD79A, CD81, CD82, CD8A, CDC14A, CDC42BPB, CDCA7, CDCP2, CDH15, CDH17, CDH22, CDH7, CDH8, CDIP1, CDK5R1, CDK5R2, CDK5RAP2, CDKN2A, CDX1, CDYL, CEBPA, CELF1, CEMIP2, CEP170B, CERKL, CERS3, CFAP107, CFAP410, CFAP46, CFAP74, CFC1, CHAT, CHCHD6, CHFR, CHLSN, CHODL, CHRM2, CHRNA3, CHST1, CHST11, CHST2, CHST3, CIART, CIB4, CIDEA, CIITA, CILP2, CIT, CKAP4, CLCNKA, CLCNKB, CLDN10, CLDN18, CLDN3, CLDN9, CLIC3, CLIC6, CLIP2, CLPTM1L, CLSTN2, CLU, CLXN, CMIP, CNGA3, CNIH3, CNKSR3, CNPY1, CNTN5, COA3, COL14A1, COL16A1, COL23A1, COL4A2, COL5A1, COL7A1, COL9A2, COL9A3, COLEC12, COMP, COPS7A, COX6A2, COX7A2L, COXFA4L2, CPLX1, CPLX2, CPM, CPNE7, CPT1A, CPZ, CRACDL, CRACR2B, CRHBP, CRMP1, CRTAC1, CRTC1, CRYL1, CSGALNACT1, CSMD1, CSMD2, CSNK1D, CSNK1G2, CSPG5, CSPP1, CSTB, CTC1, CTNNBIP1, CTPS1, CTXND1, CUX1, CUX2, CYBA, CYP17A1, CYP1B1, CYP20A1, CYP27C1, CYP2E1, CYP2W1, CYRIB, DAB1, DAB2, DAG1, DAP, DAP3, DAPK3, DAZAP1, DBP, DBX1, DBX2, DEAF1, DFFB, DGKK, DGKQ, DHFR, DIP2C, DIPK1B, DISP3, DIXDC1, DKK2, DKK4, DLGAP1, DLGAP4, DLL4, DLX3, DLX4, DMBX1, DMKN, DMRT1, DMRT3, DMRTA2, DNAAF1, DNAAF3, DNAH1, DNAH2, DNAJB5, DNM2, DNPEP, DOC2A, DOK6, DOK7, DPH7, DPP6, DPT, DPYSL3, DQX1, DRD2, DRD5, DRGX, DSCAML1, DSG3, DTNA, DTX4, DUOXA2, DUSP22, DUSP9, DUXA, DYSF, DZIP1, EBF2, EBF3, EBF4, ECEL1, ECM1, EDIL3, EDN2, EEF1A2, EFEMP2, EFHD2, EFS, EGFL7, EGFLAM, EGFR, EGR1, EHD4, EHF, EIF2AK1, EIF4E2, ELAVL2, ELAVL3, ELMO1, ELMOD1, ELOVL6, EMB, EMC3, EMC8, EMILIN1, EMILIN2, EMILIN3, EMP3, EN1, EN2, ENPP3, ENTPD2, ENTPD8, EPB41L3, EPHA2, EPHA4, EPHB3, EPM2A, EPN2, EPS8, EPS8L2, EPS8L3, ERBB4, ERCC6, ERFL, ERI3, ERVV-2, ESPN, ETF1, ETS2, ETV3, ETV6, EVA1C, EVC2, EVX2, EXOC1L, EXOSC3, EXTL3, EYA4, F2RL1, FABP2, FADS3, FAF2, FAM110B, FAM114A1, FAM117A, FAM131C, FAM20A, FAM222A, FAM241B, FAM3D, FAM78A, FARP2, FASN, FAT1, FAT4, FBLL1, FBLN1, FBLN5, FBRSL1, FBXL16, FBXL7, FBXO32, FBXO39, FCSK, FERD3L, FERMT3, FEZ2, FEZF1, FEZF2, FGD3, FGF1, FGF19, FGF2, FGF21, FGF3, FGF4, FGFR1, FGFR3, FGFRL1, FHAD1, FHL2, FHL3, FIGLA, FLT4, FMN1, FMN2, FNDC11, FNDC3A, FOS, FOXB1, FOXB2, FOXC1, FOXF2, FOXI2, FOXK1, FOXL2, FOXL2NB, FOXN3, FOXP1, FPGS, FTCD, FURIN, FUT2, FZD10, FZD2, FZD7, GAB2, GABRA4, GABRA5, GABRB2, GABRB3, GABRG3, GABRP, GAD1, GALNS, GALNT13, GALNT17, GALNT2, GALNTL6, GALR2, GARIN2, GARIN5A, GAS2L1, GATA3, GATA4, GATA5, GATM, GBGT1, GBX2, GCNT3, GCNT4, GCSAML, GDF10, GDF6, GDPD5, GFI1, GFPT2, GFRA2, GJA5, GLDC, GLI2, GLI3, GLI4, GLIS1, GLRA1, GLT1D1, GMDS, GNAS, GNB1, GNB4, GNS, GPAT4, GPIHBP1, GPR139, GPR149, GPR153, GPR39, GPR6, GPR61, GPR78, GPR83, GPRIN1, GPRIN3, GPSM1, GPX7, GRAMD4, GRB10, GRIA2, GRID1, GRIK1, GRIK2, GRIK3, GRIK4, GRIN1, GRIN2A, GRIN3A, GRM6, GRM7, GSC, GSC2, GSDMB, GSDME, GSE1, GSG1L, GSX1, GSX2, GTF2I, GTF2IRD1, GUCY1A1, GUCY1B1, GUCY2D, GYPC, H2BC5, H3C12, HAAO, HAND1, HAPSTR1, HBM, HBQ1, HCN1, HCN2, HDAC4, HDIP1, HELT, HERC1, HEXD, HGFAC, HHIPL1, HIF3A, HIPK2, HIVEP3, HM13, HMCN2, HMX3, HNF1A, HOXB3, HOXC4, HOXD11, HOXD3, HPCAL1, HR, HS3ST1, HS3ST3A1, HS3ST3B1, HSD17B12, HSPA2, HSPB9, HSPG2, HTR1A, HTR6, HTRA3, HTRA4, ICAM4, IDUA, IFFO1, IGF2BP1, IGF2BP3, IGFBP3, IGFL4, IGHMBP2, IGLON5, IGSF21, IGSF9B, IKBKB, IKZF1, IL10RB, IL17C, INHBB, INPP4B, INTS1, IQCE, IQSEC1, IRF2BP1, IRF2BPL, IRF4, IRS2, IRX1, IRX2, IRX4, ISL1, ISLR2, ISYNA1, ITCH, ITGAE, ITGAM, ITPKA, ITPKB, ITPR3, ITPRID2, JAG2, JAKMIP1, JAM2, JCAD, JSRP1, KCNA2, KCNA3, KCNA4, KCNA7, KCNAB2, KCNC1, KCNC2, KCNG2, KCNG3, KCNIP1, KCNIP4, KCNJ12, KCNJ18, KCNJ6, KCNK12, KCNK13, KCNK2, KCNK3, KCNMA1, KCNQ2, KCNQ3, KCNQ4, KCNT1, KCTD1, KCTD15, KCTD8, KDR, KHDRBS2, KIAA0319, KIAA0319L, KIAA1217, KIAA1549L, KIAA1755, KIF19, KIF1A, KIF21B, KIFC3, KISS1, KLC1, KLF15, KLF16, KLF4, KLHL25, KLHL34, KLHL6, KNCN, KNDC1, KREMEN2, KRT15, KRT19, KRT36, KRT77, KRT8, KRTAP11-1, KRTAP21-2, KSR2, KYNU, LAMA3, LAMA5, LAPTM5, LASP1NB, LBHD2, LBX1, LCN15, LDLRAD4, LEP, LFNG, LGALS2, LGALS3BP, LGR4, LHFPL3, LHPP, LHX2, LHX3, LHX4, LHX5, LHX6, LHX8, LIMCH1, LIME1, LINGO2, LITAFD, LMAN2, LMTK1, LMTK3, LMX1B, LNX1, LOC101929614, LOC102724023, LOC122539214, LPAR5, LPIN1, LRBA, LRCH1, LRFN5, LRP1B, LRP2, LRRC15, LRRC4C, LRRC66, LRRC7, LRRC71, LRRC8D, LTBP4, LTBR, LYN, MAB21L4, MACIR, MACROD1, MACROH2A1, MAD1L1, MADCAM1, MAEA, MAG, MAMDC4, MAML2, MAN2B1, MAP2K2, MAP2K3, MAP4K4, MAPK12, MAPKAP1, MARK4, MAST2, MAST4, MAT1A, MATK, MBL2, MBOAT1, MCAM, MCF2L, MDGA2, MEAK7, MECOM, MED12L, MED16, MED29, MEIS1, MEIS2, MELTF, METTL2B, MGAT5B, MGLL, MICAL2, MICU3, MID1, MIER2, MIPOL1, MKNK2, MKX, MLLT1, MLLT10, MLPH, MME, MN1, MORN5, MOS, MOXD1, MROH1, MS4A6A, MSI2, MST1R, MSTO1, MSX1, MT1A, MTFR2, MYADM, MYBPC2, MYBPHL, MYEOV, MYH14, MYMK, MYO10, MYO18A, MYO1F, MYOD1, MYORG, MYOZ3, NAA40, NACC1, NACC2, NADK, NALF1, NANOS1, NAT14, NAT16, NAV2, NAXD, NBEA, NBPF20, NCAN, NDRG4, NEDD4L, NEDD9, NEFH, NEFL, NEFM, NEK6, NELL1, NEURL1B, NEUROD1, NEUROD2, NEUROG1, NFIC, NFIX, NFYC, NKX1-1, NKX1-2, NKX2-2, NKX2-3, NKX2-5, NKX2-8, NKX3-2, NKX6-1, NLGN4X, NMT2, NOS1, NOS2, NOS3, NOTCH1, NOTUM, NPAS2, NPBWR1, NPFFR1, NPM2, NPR3, NR1D1, NR2E1, NR2F1, NR4A1, NR5A2, NRCAM, NRG3, NRN1, NRXN1, NRXN2, NSG1, NSMF, NT5C1A, NT5C2, NTF3, NTHL1, NTMT1, NTN1, NTRK3, NUDT11, NUPR2, NWD2, NXPE4, OBI1, OBSL1, OCSTAMP, OLFM2, OLIG1, OLIG2, ONECUT1, ONECUT2, ONECUT3, OPA3, OPCML, OPRK1, OR1F1, OR2V1, OR3A2, ORAI2, OSBPL5, OSR1, OSTM1, OTOP1, OTP, OTX2, P2RX2, PABPC4, PALLD, PALM, PAQR4, PARD3, PAX1, PAX2, PAX3, PAX5, PAX6, PAX7, PAX9, PBX1, PC, PCBP3, PCDH1, PCDH15, PCDH17, PCDH7, PCDH8, PCDHGA11, PCDHGA12, PCDHGA3, PCDHGA5, PCDHGA8, PCDHGB1, PCDHGB5, PCDHGB6, PCDHGB7, PCSK2, PDE4C, PDE9A, PDGFRA, PDLIM1, PDLIM2, PDZD2, PDZK1IP1, PDZRN4, PEBP4, PEG3, PER2, PER3, PEX10, PEX11G, PEX5L, PGAP3, PGLYRP1, PHACTR2, PHACTR3, PHF21B, PHGDH, PHGR1, PHOX2B, PIEZO2, PILRA, PITPNA, PITPNM2, PITPNM3, PITX1, PITX2, PKD1, PKM, PKP3, PLA2G4F, PLA2G6, PLAC8, PLAT, PLB1, PLCB1, PLCD1, PLCH1, PLD5, PLEKHA3, PLEKHG4B, PLEKHG5, PLEKHG6, PLGRKT, PLK5, PLPP5, PLPPR2, PLXNA4, PNPLA7, PODN, POLN, POTEA, POU2F3, POU3F1, POU3F2, POU3F3, POU3F4, POU4F2, POU4F3, PPFIBP2, PPIE, PPP1R12B, PPP1R12C, PPP1R14D, PPP2R2C, PPP6R1, PRB2, PRDM1, PRDM11, PRDM12, PRDM13, PRDM14, PRDM16, PRICKLE1, PRKAG2, PRKAR1B, PRKCA, PRKCB, PRKCG, PRKD1, PRKG2, PRLHR, PRLR, PRMT8, PROCA1, PRR36, PRR5, PRR5-ARHGAP8, PRRT4, PRTFDC1, PRXL2A, PSD3, PSMG3, PTCH1, PTF1A, PTGDR2, PTGER1, PTGR3, PTK6, PTPN2, PTPN5, PTPRF, PTPRG, PTPRH, PTPRM, PTPRS, PTPRZ1, PTX3, PXDN, PXN, PYY, QRICH2, QSOX1, R3HDML, RAB11B, RAB11FIP1, RAB26, RAB30, RAB37, RAB3IL1, RAB40B, RABGAP1, RABGAP1L, RABGEF1, RABL6, RAI14, RALB, RALGAPA2, RAP1GAP, RAPGEF3, RAPGEF5, RAPGEFL1, RASGEF1C, RASGRF1, RASGRF2, RASL11B, RAX, RBFOX1, RBFOX3, RBM17, RBM47, RBMS1, RBPMS, RBPMS2, RCOR1, REEP4, RELL1, RERE, RESP18, RGS12, RGS14, RGS20, RHBDF2, RIMBP2, RIMS3, RIPOR3, RIPPLY3, RLF, RMND5B, RND3, RNF130, RNF150, RNF19B, RNF212, RNF220, RNF225, ROBO1, ROBO2, ROCK2, ROR2, RORA, RP1, RPL13A, RPS16, RRAGC, RREB1, RSPO2, RSPO4, RTN1, RUNX2, RXRA, S100A16, S100A5, S1PR3, SACK1C, SALL1, SAMD14, SARDH, SATB1, SCARB1, SCARF2, SCGB3A1, SCMH1, SCML1, SCN1B, SCN5A, SCNN1D, SCUBE2, SDCBP2, SDK1, SDR16C5, SEC16B, SELENOS, SEMA4B, SEMA4D, SEMA6D, SEPTIN9, SERINC5, SERPINB8, SETD6, SEZ6, SFMBT2, SFRP1, SFRP2, SFSWAP, SFXN5, SGCD, SGCZ, SGPP2, SH2B2, SH3BP1, SH3BP4, SH3GL1, SH3PXD2A, SH3RF2, SH3YL1, SHANK1, SHB, SHH, SHISA6, SHISA9, SIDT1, SIDT2, SIGIRR, SIM1, SIM2, SIPA1, SIX1, SIX3, SIX6, SKI, SKOR1, SKOR2, SLC10A4, SLC12A5, SLC13A5, SLC16A4, SLC17A3, SLC19A3, SLC22A11, SLC24A1, SLC25A42, SLC25A48, SLC28A1, SLC2A10, SLC34A1, SLC34A3, SLC35F1, SLC35F3, SLC35F4, SLC38A10, SLC39A11, SLC39A14, SLC44A5, SLC45A4, SLC47A2, SLC4A10, SLC51B, SLC52A3, SLC66A1, SLC68A1, SLC6A19, SLC6A5, SLC7A10, SLC7A14, SLC7A2, SLC8A2, SLC9A2, SLC9D1, SLCO3A1, SLCO4A1, SLIT2, SLX9, SMAD3, SMIM1, SMIM17, SMIM32, SMIM38, SMOC2, SMTN, SNCB, SNORC, SNX18, SNX27, SORCS1, SORCS2, SORCS3, SOX1, SOX11, SOX14, SOX17, SOX5, SOX6, SP6, SP9, SPAG9, SPATC1, SPATS2L, SPDEF, SPHKAP, SPINDOC, SPINK1, SPMAP2L, SPOCK1, SPOCK2, SPPL2B, SPRED2, SPRED3, SPSB1, SPTBN1, SPTBN4, SPTBN5, SRD5A2, SRPK3, SSBP3, SSC5D, SST, SSTR1, SSTR3, ST14, ST18, ST3GAL5, ST6GALNAC1, ST6GALNAC4, ST8SIA1, ST8SIA2, ST8SIA3, ST8SIA4, STARD3, STC2, STK10, STK11, STK32B, STK32C, STK40, STX1A, SUB1, SULT2B1, SUMF2, SVEP1, SYCE1, SYNE2, SYNGR1, SYNGR2, SYT1, SYT14, SYT6, SYT7, SYT9, SYTL1, SYTL3, SZT2, TAC4, TACC1, TAF1D, TAF3, TAFA2, TAFA4, TAMALIN, TANGO2, TAOK3, TAPT1, TAS1R3, TBC1D1, TBC1D14, TBC1D16, TBC1D4, TBL1XR1, TBPL2, TBX15, TBX18, TBX20, TBX21, TBX3, TBX4, TBX5, TCEA2, TCF4, TCHH, TDRD5, TDRP, TEAD1, TECPR2, TEKTL1, TENM3, TET3, TEX15, TFAP2B, TFAP2C, TFEB, TFF1, TFF3, TG, TGFB1, TGIF1, TH, THBD, THPO, THRAP3, THSD4, TIFAB, TIGD3, TJP2, TLNRD1, TLX3, TM4SF4, TMCC1, TMEM121B, TMEM132E, TMEM175, TMEM178A, TMEM181, TMEM184A, TMEM184B, TMEM250, TMEM266, TMEM275, TMEM37, TMEM54, TMEM63A, TMPRSS4, TMPRSS6, TMPRSS9, TNFRSF10B, TNFRSF4, TNIP1, TNNT2, TPM1, TPPP, TPRX2, TRABD, TRAF2, TRAF3, TRAF4, TRAP1, TRAPPC10, TRERF1, TRH, TRIM14, TRIM29, TRIM67, TRIM9, TRIO, TRNAU1AP, TRPA1, TRPM5, TRPS1, TRPV4, TSHR, TSPAN18, TSPAN4, TSPAN5, TSPEAR, TSPO, TSSK6, TTC6, TTLL10, TTYH3, TUB, TUBA1C, TUBA4A, TUBB4B, TULP1, TULP3, TXNRD2, UBE2D2, UBR4, UBXN10, UHRF1, UMOD, UNC119B, UNC5C, UNC5D, UNCX, UPB1, UQCC5, UROC1, USP29, USP44, UTRN, VASH2, VAV2, VAX1, VAX2, VCAN, VILL, VMO1, VPS26C, VSTM2A, VSX1, VSX2, VTCN1, VWA3B, VWC2, WDR1, WDR27, WFDC3, WFIKKN1, WIPF1, WNK2, WNT11, WNT3A, WNT6, WNT7A, WT1, WWC1, WWC2, WWC3, XKR4, YJEFN3, YWHAG, YWHAZ, ZBTB44, ZBTB46, ZBTB7C, ZC3H12A, ZC3H12D, ZC3H18, ZCCHC14, ZCCHC2, ZDHHC8, ZEB2, ZFAND2A, ZFP42, ZFP90, ZFPM1, ZFPM2, ZFYVE21, ZFYVE28, ZHX1-C8orf76, ZIC1, ZIC3, ZIC4, ZMAT4, ZNF141, ZNF232, ZNF256, ZNF273, ZNF274, ZNF395, ZNF438, ZNF467, ZNF469, ZNF492, ZNF518B, ZNF529, ZNF534, ZNF536, ZNF560, ZNF608, ZNF611, ZNF678, ZNF7, ZNF701, ZNF706, ZNF709, ZNF710, ZNF718, ZNF728, ZNF730, ZNF735, ZNF772, ZNF778, ZNF827, ZNF836, ZNF837, ZNF879, ZSCAN1, ZSCAN18, ZSCAN5A

Column: 41598_2025_22350_MOESM2_ESM.xlsx-suppl8_CMS4vs123-Unnamed_19
Genes (1575): AACS, AAK1, ABCA2, ABCA3, ABCA7, ABCC3, ABCC4, ABLIM1, ABLIM2, ACAP3, ACSF2, ACSS1, ACTA1, ACTL7B, ACTRT2, ACY3, ADA2, ADAM12, ADAM22, ADAM8, ADAMTS1, ADAMTS16, ADAMTS20, ADAMTS5, ADAMTSL2, ADAP1, ADARB2, ADCY1, ADCY7, ADCY8, ADCYAP1, ADGRB1, ADGRB2, ADGRB3, ADGRD1, ADGRD2, ADGRG3, ADGRL3, ADIG, ADM5, ADRA1A, ADRA2A, ADRA2B, ADRA2C, ADRB1, ADRB3, ADSS1, AFAP1, AGAP1, AGFG1, AGO2, AGPAT3, AGRN, AHNAK, AHSP, AIMP2, AIRE, AJM1, AJUBA, AKAIN1, AKAP12, AKT2, ALDH16A1, ALDH3B1, ALPG, ALX1, ALX3, ALX4, AMN, AMZ1, ANAPC2, ANGPTL2, ANHX, ANK1, ANKDD1B, ANKLE1, ANKRD11, ANKRD30B, ANKRD33B, ANO7, ANO9, AP3B2, AP4S1, AP5B1, APC2, APP, APTX, ARF1, ARFRP1, ARHGAP22, ARHGAP39, ARHGAP45, ARHGAP6, ARHGAP8, ARHGAP9, ARHGEF17, ARHGEF25, ARHGEF37, ARL14, ARL9, ARNT2, ARPC1B, ARRDC2, ART1, ASB16, ASB18, ASCL1, ASPG, ASPHD2, ATCAY, ATF7IP, ATP10A, ATP1A1, ATP1B1, ATP2B2, ATP8B4, ATXN1, ATXN7, AVIL, AVP, B3GALNT1, B3GALT6, B3GNT2, BACE2, BAD, BAIAP2L1, BARHL2, BCAM, BCAN, BCL11B, BCOR, BDNF, BEND4, BEST4, BHLHE23, BICC1, BIN3, BMP8A, BNC1, BNIP3, BNIP5, BRD4, BRF1, BRINP1, BRWD1, BTAF1, BTG2, C12orf60, C14orf39, C19orf38, C19orf81, C1QL1, C1QL2, C1QTNF12, C1QTNF3, C1QTNF5, C1orf141, C4orf36, C4orf50, C8orf82, CA10, CA9, CAB39, CACNA1A, CACNA1B, CACNA1G, CACNA1I, CACNB2, CACNG4, CACNG7, CACNG8, CALCB, CALN1, CAPG, CAPN5, CAPZB, CARD10, CARTPT, CASP10, CATSPERG, CBARP, CBFA2T3, CBLN1, CBLN2, CBR4, CBS, CBX2, CBX4, CCBE1, CCDC17, CCDC177, CCDC180, CCDC183, CCDC188, CCDC192, CCDC57, CCDC61, CCDC78, CCDC8, CCDC88B, CCK, CCNA1, CCND1, CD209, CD63, CD79A, CD81, CD82, CD8A, CDC14A, CDC42BPB, CDCA7, CDCP2, CDH15, CDH17, CDH22, CDH7, CDH8, CDIP1, CDK5R1, CDK5R2, CDK5RAP2, CDKN2A, CDX1, CDYL, CEBPA, CELF1, CEMIP2, CEP170B, CERKL, CERS3, CFAP107, CFAP410, CFAP46, CFAP74, CFC1, CHAT, CHCHD6, CHFR, CHLSN, CHODL, CHRM2, CHRNA3, CHST1, CHST11, CHST2, CHST3, CIART, CIB4, CIDEA, CIITA, CILP2, CIT, CKAP4, CLCNKA, CLCNKB, CLDN10, CLDN18, CLDN3, CLDN9, CLIC3, CLIC6, CLIP2, CLPTM1L, CLSTN2, CLU, CLXN, CMIP, CNGA3, CNIH3, CNKSR3, CNPY1, CNTN5, COA3, COL14A1, COL16A1, COL23A1, COL4A2, COL5A1, COL7A1, COL9A2, COL9A3, COLEC12, COMP, COPS7A, COX6A2, COX7A2L, COXFA4L2, CPLX1, CPLX2, CPM, CPNE7, CPT1A, CPZ, CRACDL, CRACR2B, CRHBP, CRMP1, CRTAC1, CRTC1, CRYL1, CSGALNACT1, CSMD1, CSMD2, CSNK1D, CSNK1G2, CSPG5, CSPP1, CSTB, CTC1, CTNNBIP1, CTPS1, CTXND1, CUX1, CUX2, CYBA, CYP17A1, CYP1B1, CYP20A1, CYP27C1, CYP2E1, CYP2W1, CYRIB, DAB1, DAB2, DAG1, DAP, DAP3, DAPK3, DAZAP1, DBP, DBX1, DBX2, DEAF1, DFFB, DGKK, DGKQ, DHFR, DIP2C, DIPK1B, DISP3, DIXDC1, DKK2, DKK4, DLGAP1, DLGAP4, DLL4, DLX3, DLX4, DMBX1, DMKN, DMRT1, DMRT3, DMRTA2, DNAAF1, DNAAF3, DNAH1, DNAH2, DNAJB5, DNM2, DNPEP, DOC2A, DOK6, DOK7, DPH7, DPP6, DPT, DPYSL3, DQX1, DRD2, DRD5, DRGX, DSCAML1, DSG3, DTNA, DTX4, DUOXA2, DUSP22, DUSP9, DUXA, DYSF, DZIP1, EBF2, EBF3, EBF4, ECEL1, ECM1, EDIL3, EDN2, EEF1A2, EFEMP2, EFHD2, EFS, EGFL7, EGFLAM, EGFR, EGR1, EHD4, EHF, EIF2AK1, EIF4E2, ELAVL2, ELAVL3, ELMO1, ELMOD1, ELOVL6, EMB, EMC3, EMC8, EMILIN1, EMILIN2, EMILIN3, EMP3, EN1, EN2, ENPP3, ENTPD2, ENTPD8, EPB41L3, EPHA2, EPHA4, EPHB3, EPM2A, EPN2, EPS8, EPS8L2, EPS8L3, ERBB4, ERCC6, ERFL, ERI3, ERVV-2, ESPN, ETF1, ETS2, ETV3, ETV6, EVA1C, EVC2, EVX2, EXOC1L, EXOSC3, EXTL3, EYA4, F2RL1, FABP2, FADS3, FAF2, FAM110B, FAM114A1, FAM117A, FAM131C, FAM20A, FAM222A, FAM241B, FAM3D, FAM78A, FARP2, FASN, FAT1, FAT4, FBLL1, FBLN1, FBLN5, FBRSL1, FBXL16, FBXL7, FBXO32, FBXO39, FCSK, FERD3L, FERMT3, FEZ2, FEZF1, FEZF2, FGD3, FGF1, FGF19, FGF2, FGF21, FGF3, FGF4, FGFR1, FGFR3, FGFRL1, FHAD1, FHL2, FHL3, FIGLA, FLT4, FMN1, FMN2, FNDC11, FNDC3A, FOS, FOXB1, FOXB2, FOXC1, FOXF2, FOXI2, FOXK1, FOXL2, FOXL2NB, FOXN3, FOXP1, FPGS, FTCD, FURIN, FUT2, FZD10, FZD2, FZD7, GAB2, GABRA4, GABRA5, GABRB2, GABRB3, GABRG3, GABRP, GAD1, GALNS, GALNT13, GALNT17, GALNT2, GALNTL6, GALR2, GARIN2, GARIN5A, GAS2L1, GATA3, GATA4, GATA5, GATM, GBGT1, GBX2, GCNT3, GCNT4, GCSAML, GDF10, GDF6, GDPD5, GFI1, GFPT2, GFRA2, GJA5, GLDC, GLI2, GLI3, GLI4, GLIS1, GLRA1, GLT1D1, GMDS, GNAS, GNB1, GNB4, GNS, GPAT4, GPIHBP1, GPR139, GPR149, GPR153, GPR39, GPR6, GPR61, GPR78, GPR83, GPRIN1, GPRIN3, GPSM1, GPX7, GRAMD4, GRB10, GRIA2, GRID1, GRIK1, GRIK2, GRIK3, GRIK4, GRIN1, GRIN2A, GRIN3A, GRM6, GRM7, GSC, GSC2, GSDMB, GSDME, GSE1, GSG1L, GSX1, GSX2, GTF2I, GTF2IRD1, GUCY1A1, GUCY1B1, GUCY2D, GYPC, H2BC5, H3C12, HAAO, HAND1, HAPSTR1, HBM, HBQ1, HCN1, HCN2, HDAC4, HDIP1, HELT, HERC1, HEXD, HGFAC, HHIPL1, HIF3A, HIPK2, HIVEP3, HM13, HMCN2, HMX3, HNF1A, HOXB3, HOXC4, HOXD11, HOXD3, HPCAL1, HR, HS3ST1, HS3ST3A1, HS3ST3B1, HSD17B12, HSPA2, HSPB9, HSPG2, HTR1A, HTR6, HTRA3, HTRA4, ICAM4, IDUA, IFFO1, IGF2BP1, IGF2BP3, IGFBP3, IGFL4, IGHMBP2, IGLON5, IGSF21, IGSF9B, IKBKB, IKZF1, IL10RB, IL17C, INHBB, INPP4B, INTS1, IQCE, IQSEC1, IRF2BP1, IRF2BPL, IRF4, IRS2, IRX1, IRX2, IRX4, ISL1, ISLR2, ISYNA1, ITCH, ITGAE, ITGAM, ITPKA, ITPKB, ITPR3, ITPRID2, JAG2, JAKMIP1, JAM2, JCAD, JSRP1, KCNA2, KCNA3, KCNA4, KCNA7, KCNAB2, KCNC1, KCNC2, KCNG2, KCNG3, KCNIP1, KCNIP4, KCNJ12, KCNJ18, KCNJ6, KCNK12, KCNK13, KCNK2, KCNK3, KCNMA1, KCNQ2, KCNQ3, KCNQ4, KCNT1, KCTD1, KCTD15, KCTD8, KDR, KHDRBS2, KIAA0319, KIAA0319L, KIAA1217, KIAA1549L, KIAA1755, KIF19, KIF1A, KIF21B, KIFC3, KISS1, KLC1, KLF15, KLF16, KLF4, KLHL25, KLHL34, KLHL6, KNCN, KNDC1, KREMEN2, KRT15, KRT19, KRT36, KRT77, KRT8, KRTAP11-1, KRTAP21-2, KSR2, KYNU, LAMA3, LAMA5, LAPTM5, LASP1NB, LBHD2, LBX1, LCN15, LDLRAD4, LEP, LFNG, LGALS2, LGALS3BP, LGR4, LHFPL3, LHPP, LHX2, LHX3, LHX4, LHX5, LHX6, LHX8, LIMCH1, LIME1, LINGO2, LITAFD, LMAN2, LMTK1, LMTK3, LMX1B, LNX1, LOC101929614, LOC102724023, LOC105378947, LOC112268067, LOC122539214, LOC124900252, LOC124900338, LOC124901165, LOC124903827, LOC124905135, LOC124908045, LOC441239, LPAR5, LPIN1, LRBA, LRCH1, LRFN5, LRP1B, LRP2, LRRC15, LRRC4C, LRRC66, LRRC7, LRRC71, LRRC8D, LTBP4, LTBR, LYN, MAB21L4, MACIR, MACROD1, MACROH2A1, MAD1L1, MADCAM1, MAEA, MAG, MAMDC4, MAML2, MAN2B1, MAP2K2, MAP2K3, MAP4K4, MAPK12, MAPKAP1, MARK4, MAST2, MAST4, MAT1A, MATK, MBL2, MBOAT1, MCAM, MCF2L, MDGA2, MEAK7, MECOM, MED12L, MED16, MED29, MEIS1, MEIS2, MELTF, METTL2B, MGAT5B, MGLL, MICAL2, MICU3, MID1, MIER2, MIPOL1, MKNK2, MKX, MLLT1, MLLT10, MLPH, MME, MN1, MORN5, MOS, MOXD1, MROH1, MS4A6A, MSI2, MST1R, MSTO1, MSX1, MT1A, MTFR2, MYADM, MYBPC2, MYBPHL, MYEOV, MYH14, MYMK, MYO10, MYO18A, MYO1F, MYOD1, MYORG, MYOZ3, NAA40, NACC1, NACC2, NADK, NALF1, NANOS1, NAT14, NAT16, NAV2, NAXD, NBEA, NBPF20, NCAN, NDRG4, NEDD4L, NEDD9, NEFH, NEFL, NEFM, NEK6, NELL1, NEURL1B, NEUROD1, NEUROD2, NEUROG1, NFIC, NFIX, NFYC, NKX1-1, NKX1-2, NKX2-2, NKX2-3, NKX2-5, NKX2-8, NKX3-2, NKX6-1, NLGN4X, NMT2, NOS1, NOS2, NOS3, NOTCH1, NOTUM, NPAS2, NPBWR1, NPFFR1, NPM2, NPR3, NR1D1, NR2E1, NR2F1, NR4A1, NR5A2, NRCAM, NRG3, NRN1, NRXN1, NRXN2, NSG1, NSMF, NT5C1A, NT5C2, NTF3, NTHL1, NTMT1, NTN1, NTRK3, NUDT11, NUPR2, NWD2, NXPE4, OBI1, OBSL1, OCSTAMP, OLFM2, OLIG1, OLIG2, ONECUT1, ONECUT2, ONECUT3, OPA3, OPCML, OPRK1, OR1F1, OR2V1, OR3A2, ORAI2, OSBPL5, OSR1, OSTM1, OTOP1, OTP, OTX2, P2RX2, PABPC4, PAK6, PALLD, PALM, PAQR4, PARD3, PAX1, PAX2, PAX3, PAX5, PAX6, PAX7, PAX9, PBX1, PC, PCBP3, PCDH1, PCDH15, PCDH17, PCDH7, PCDH8, PCDHGA11, PCDHGA12, PCDHGA3, PCDHGA5, PCDHGA8, PCDHGB1, PCDHGB5, PCDHGB6, PCDHGB7, PCSK2, PDE4C, PDE9A, PDGFRA, PDLIM1, PDLIM2, PDZD2, PDZK1IP1, PDZRN4, PEBP4, PEG3, PER2, PER3, PEX10, PEX11G, PEX5L, PGAP3, PGLYRP1, PHACTR2, PHACTR3, PHF21B, PHGDH, PHGR1, PHOX2B, PIEZO2, PILRA, PITPNA, PITPNM2, PITPNM3, PITX1, PITX2, PKD1, PKM, PKP3, PLA2G4F, PLA2G6, PLAC8, PLAT, PLB1, PLCB1, PLCD1, PLCH1, PLD5, PLEKHA3, PLEKHG4B, PLEKHG5, PLEKHG6, PLGRKT, PLK5, PLPP5, PLPPR2, PLXNA4, PNPLA7, PODN, POLN, POTEA, POU2F3, POU3F1, POU3F2, POU3F3, POU3F4, POU4F2, POU4F3, PPFIBP2, PPIE, PPP1R12B, PPP1R12C, PPP1R14D, PPP2R2C, PPP6R1, PRB2, PRDM1, PRDM11, PRDM12, PRDM13, PRDM14, PRDM16, PRICKLE1, PRKAG2, PRKAR1B, PRKCA, PRKCB, PRKCG, PRKD1, PRKG2, PRLHR, PRLR, PRMT8, PROCA1, PRR36, PRR5, PRR5-ARHGAP8, PRRT4, PRTFDC1, PRXL2A, PSD3, PSMG3, PTCH1, PTF1A, PTGDR2, PTGER1, PTGR3, PTK6, PTPN2, PTPN5, PTPRF, PTPRG, PTPRH, PTPRM, PTPRS, PTPRZ1, PTX3, PXDN, PXN, PYY, QRICH2, QSOX1, R3HDML, RAB11B, RAB11FIP1, RAB26, RAB30, RAB37, RAB3IL1, RAB40B, RABGAP1, RABGAP1L, RABGEF1, RABL6, RAI14, RALB, RALGAPA2, RAP1GAP, RAPGEF3, RAPGEF5, RAPGEFL1, RASGEF1C, RASGRF1, RASGRF2, RASL11B, RAX, RBFOX1, RBFOX3, RBM17, RBM47, RBMS1, RBPMS, RBPMS2, RCOR1, REEP4, RELL1, RERE, RESP18, RGS12, RGS14, RGS20, RHBDF2, RIMBP2, RIMS3, RIPOR3, RIPPLY3, RLF, RMND5B, RND3, RNF130, RNF150, RNF19B, RNF212, RNF220, RNF225, ROBO1, ROBO2, ROCK2, ROR2, RORA, RP1, RPL13A, RPS16, RRAGC, RREB1, RSPO2, RSPO4, RTN1, RUNX2, RXRA, S100A16, S100A5, S1PR3, SACK1C, SALL1, SAMD14, SARDH, SATB1, SCARB1, SCARF2, SCGB3A1, SCMH1, SCML1, SCN1B, SCN5A, SCNN1D, SCUBE2, SDCBP2, SDK1, SDR16C5, SEC16B, SELENOS, SEMA4B, SEMA4D, SEMA6D, SEPTIN9, SERINC5, SERPINB8, SETD6, SEZ6, SFMBT2, SFRP1, SFRP2, SFSWAP, SFXN5, SGCD, SGCZ, SGPP2, SH2B2, SH3BP1, SH3BP4, SH3GL1, SH3PXD2A, SH3RF2, SH3YL1, SHANK1, SHB, SHH, SHISA6, SHISA9, SIDT1, SIDT2, SIGIRR, SIM1, SIM2, SIPA1, SIX1, SIX3, SIX6, SKI, SKOR1, SKOR2, SLC10A4, SLC12A5, SLC13A5, SLC16A4, SLC17A3, SLC19A3, SLC22A11, SLC24A1, SLC25A42, SLC25A48, SLC28A1, SLC2A10, SLC34A1, SLC34A3, SLC35F1, SLC35F3, SLC35F4, SLC38A10, SLC39A11, SLC39A14, SLC44A5, SLC45A4, SLC47A2, SLC4A10, SLC51B, SLC52A3, SLC66A1, SLC68A1, SLC6A19, SLC6A5, SLC7A10, SLC7A14, SLC7A2, SLC8A2, SLC9A2, SLC9D1, SLCO3A1, SLCO4A1, SLIT2, SLX9, SMAD3, SMIM1, SMIM17, SMIM32, SMIM38, SMOC2, SMTN, SNCB, SNORC, SNX18, SNX27, SORCS1, SORCS2, SORCS3, SOX1, SOX11, SOX14, SOX17, SOX5, SOX6, SP6, SP9, SPAG9, SPATC1, SPATS2L, SPDEF, SPHKAP, SPINDOC, SPINK1, SPMAP2L, SPOCK1, SPOCK2, SPPL2B, SPRED2, SPRED3, SPSB1, SPTBN1, SPTBN4, SPTBN5, SRD5A2, SRPK3, SSBP3, SSC5D, SST, SSTR1, SSTR3, ST14, ST18, ST3GAL5, ST6GALNAC1, ST6GALNAC4, ST8SIA1, ST8SIA2, ST8SIA3, ST8SIA4, STARD3, STC2, STK10, STK11, STK32B, STK32C, STK40, STX1A, SUB1, SULT2B1, SUMF2, SVEP1, SYCE1, SYNE2, SYNGR1, SYNGR2, SYT1, SYT14, SYT6, SYT7, SYT9, SYTL1, SYTL3, SZT2, TAC4, TACC1, TAF1D, TAF3, TAFA2, TAFA4, TAMALIN, TANGO2, TAOK3, TAPT1, TAS1R3, TBC1D1, TBC1D14, TBC1D16, TBC1D4, TBL1XR1, TBPL2, TBX15, TBX18, TBX20, TBX21, TBX3, TBX4, TBX5, TCEA2, TCF4, TCHH, TDRD5, TDRP, TEAD1, TECPR2, TEKTL1, TENM3, TET3, TEX15, TFAP2B, TFAP2C, TFEB, TFF1, TFF3, TG, TGFB1, TGIF1, TH, THBD, THPO, THRAP3, THSD4, TIFAB, TIGD3, TJP2, TLNRD1, TLX3, TM4SF4, TMCC1, TMEM121B, TMEM132E, TMEM175, TMEM178A, TMEM181, TMEM184A, TMEM184B, TMEM250, TMEM266, TMEM275, TMEM37, TMEM54, TMEM63A, TMPRSS4, TMPRSS6, TMPRSS9, TNFRSF10B, TNFRSF4, TNIP1, TNNT2, TPM1, TPPP, TPRX2, TRABD, TRAF2, TRAF3, TRAF4, TRAP1, TRAPPC10, TRERF1, TRH, TRIM14, TRIM29, TRIM67, TRIM9, TRIO, TRNAU1AP, TRPA1, TRPM5, TRPS1, TRPV4, TSHR, TSPAN18, TSPAN4, TSPAN5, TSPEAR, TSPO, TSSK6, TTC6, TTLL10, TTYH3, TUB, TUBA1C, TUBA4A, TUBB4B, TULP1, TULP3, TXNRD2, UBE2D2, UBR4, UBXN10, UHRF1, UMOD, UNC119B, UNC5C, UNC5D, UNCX, UPB1, UQCC5, UROC1, USP29, USP44, UTRN, VASH2, VAV2, VAX1, VAX2, VCAN, VILL, VMO1, VPS26C, VSTM2A, VSX1, VSX2, VTCN1, VWA3B, VWC2, WDR1, WDR27, WFDC3, WFIKKN1, WIPF1, WNK2, WNT11, WNT3A, WNT6, WNT7A, WT1, WWC1, WWC2, WWC3, XKR4, YJEFN3, YWHAG, YWHAZ, ZBTB44, ZBTB46, ZBTB7C, ZC3H12A, ZC3H12D, ZC3H18, ZCCHC14, ZCCHC2, ZDHHC8, ZEB2, ZFAND2A, ZFP42, ZFP90, ZFPM1, ZFPM2, ZFYVE21, ZFYVE28, ZHX1-C8orf76, ZIC1, ZIC3, ZIC4, ZMAT4, ZNF141, ZNF232, ZNF256, ZNF273, ZNF274, ZNF395, ZNF438, ZNF467, ZNF469, ZNF492, ZNF518B, ZNF529, ZNF534, ZNF536, ZNF560, ZNF608, ZNF611, ZNF678, ZNF7, ZNF701, ZNF706, ZNF709, ZNF710, ZNF718, ZNF728, ZNF730, ZNF735, ZNF772, ZNF778, ZNF827, ZNF836, ZNF837, ZNF879, ZSCAN1, ZSCAN18, ZSCAN5A
